Paper: PMC8943137
Gene lists read by software from the paper's tables and supplementary files (Rummagene). Names were converted to human gene symbols, whatever the organism studied; row order is not kept.

Column: 41598_2022_8844_MOESM2_ESM.xlsx-Tabelle1-Unnamed_2
Caption: Supplementary Information 2
Genes (86): ACTN1 AHCY AIF1L ARHGAP44 ART4 ATP5F1A CALML5 CASP14 CBX3 CCT3 CENPF CFL1 CHCHD3 CHMP7 CLTC CSTA CTTN DCAF7 DNPEP EIF2S1 ENO1 EPPK1 EPRS1 FLNA GALC GANAB GBP1 GGH GSR HBA1 HDAC6 HECTD1 HMGA1 HMGN1 HNRNPK HNRNPM HSD17B10 HSP90B1 HSPA1A HSPA9 HSPD1 IMMT ITGA7 LDHA LGALS7 LMNB1 MAT2A MCM7 MYH9 NUCLEOLIN PCNA PFN2 PGAM5 PPP2R2A PRMT5 PSMA6 PSMB5 PSMB6 RAN RAPGEFL1 RBBP7 RPL11 RPL12 RPN1 RPS12 RPS20 RUVBL1 RUVBL2 SAMM50 SFN SLC25A39 SLC35B1 SLC3A2 SPTAN1 SPTBN1 TGM1 TPI1 TTN TUFM UGDH USP7 YBX1 YWHAB YWHAH YWHAQ ZNF544
